Paper: PMC12267056
Source: Rummagene, which extracts columns of genes from supplementary tables. Genes are given as human symbols even where the study used another organism, and not in the table's order.

Column: 41586_2025_9069_MOESM15_ESM.xlsx-ED2a-Unnamed_0
Genes (482): ANKH CDC27 CLN3 DBR1 FAM86B1 FLVCR1 FLVCR2 HNRNPK LETM1 LETM2 LETMD1 MAGT1 MFSD1 MFSD11 MFSD12 MFSD2A MFSD2B MFSD6 MFSD6L MFSD8 MPC1 MPC1L MPC2 MTCH1 MTCH2 NIPA1 NIPA2 NIPAL1 NIPAL2 NIPAL3 NIPAL4 NPC1 NPC1L1 OCA2 OR10A2 OR10A3 OR10A4 OR10A5 OR10G3 OR10H2 OR10H3 OR10V1 OR12D2 OR12D3 OR13C4 OR13C9 OR13H1 OR13J1 OR1A1 OR1A2 OR1B1 OR1E2 OR1F1 OR1I1 PCNA POLR2L PSMB3 RCC1 RHAG RHBG RHCG RPL10A RPL15 RPL31 RPS11 RPS19 RPS7 RPTOR RRM1 SFXN1 SFXN2 SFXN3 SFXN4 SFXN5 SLC10A1 SLC10A2 SLC10A3 SLC10A4 SLC10A5 SLC10A6 SLC10A7 SLC11A1 SLC11A2 SLC12A1 SLC12A2 SLC12A3 SLC12A4 SLC12A5 SLC12A6 SLC12A7 SLC12A8 SLC12A9 SLC13A1 SLC13A2 SLC13A3 SLC13A4 SLC13A5 SLC14A1 SLC14A2 SLC15A1 SLC15A2 SLC15A3 SLC15A4 SLC15A5 SLC16A1 SLC16A10 SLC16A11 SLC16A12 SLC16A13 SLC16A14 SLC16A2 SLC16A3 SLC16A4 SLC16A5 SLC16A6 SLC16A7 SLC16A8 SLC16A9 SLC17A1 SLC17A2 SLC17A3 SLC17A4 SLC17A5 SLC17A6 SLC17A7 SLC17A8 SLC17A9 SLC18A1 SLC18A2 SLC18A3 SLC18B1 SLC19A1 SLC19A2 SLC19A3 SLC1A1 SLC1A2 SLC1A3 SLC1A4 SLC1A5 SLC1A6 SLC1A7 SLC20A1 SLC20A2 SLC22A1 SLC22A10 SLC22A11 SLC22A12 SLC22A13 SLC22A14 SLC22A15 SLC22A16 SLC22A17 SLC22A2 SLC22A23 SLC22A24 SLC22A25 SLC22A3 SLC22A31 SLC22A4 SLC22A5 SLC22A6 SLC22A7 SLC22A8 SLC22A9 SLC23A1 SLC23A2 SLC23A3 SLC24A1 SLC24A2 SLC24A3 SLC24A4 SLC24A5 SLC25A1 SLC25A10 SLC25A11 SLC25A12 SLC25A13 SLC25A14 SLC25A15 SLC25A16 SLC25A17 SLC25A18 SLC25A19 SLC25A2 SLC25A20 SLC25A21 SLC25A22 SLC25A23 SLC25A24 SLC25A25 SLC25A26 SLC25A27 SLC25A28 SLC25A29 SLC25A3 SLC25A30 SLC25A31 SLC25A32 SLC25A33 SLC25A34 SLC25A35 SLC25A36 SLC25A37 SLC25A38 SLC25A39 SLC25A4 SLC25A40 SLC25A41 SLC25A42 SLC25A43 SLC25A44 SLC25A45 SLC25A46 SLC25A47 SLC25A48 SLC25A5 SLC25A51 SLC25A52 SLC25A53 SLC25A6 SLC26A1 SLC26A11 SLC26A2 SLC26A3 SLC26A4 SLC26A5 SLC26A6 SLC26A7 SLC26A8 SLC26A9 SLC27A1 SLC27A2 SLC27A3 SLC27A4 SLC27A5 SLC27A6 SLC28A1 SLC28A2 SLC28A3 SLC29A1 SLC29A2 SLC29A3 SLC29A4 SLC2A1 SLC2A10 SLC2A11 SLC2A12 SLC2A13 SLC2A14 SLC2A2 SLC2A3 SLC2A4 SLC2A5 SLC2A6 SLC2A7 SLC2A8 SLC2A9 SLC30A1 SLC30A10 SLC30A2 SLC30A3 SLC30A4 SLC30A5 SLC30A6 SLC30A7 SLC30A8 SLC30A9 SLC31A1 SLC31A2 SLC32A1 SLC33A1 SLC33A2 SLC34A1 SLC34A2 SLC34A3 SLC35A1 SLC35A2 SLC35A3 SLC35A4 SLC35A5 SLC35B1 SLC35B2 SLC35B3 SLC35B4 SLC35C1 SLC35D1 SLC35D2 SLC35D3 SLC35D4 SLC35E1 SLC35E2B SLC35E3 SLC35E4 SLC35F1 SLC35F2 SLC35F3 SLC35F4 SLC35F5 SLC35F6 SLC35G1 SLC35G2 SLC35G3 SLC35G4 SLC35G5 SLC35G6 SLC35H1 SLC36A1 SLC36A2 SLC36A3 SLC36A4 SLC37A1 SLC37A2 SLC37A3 SLC37A4 SLC38A1 SLC38A10 SLC38A11 SLC38A12 SLC38A2 SLC38A3 SLC38A4 SLC38A5 SLC38A6 SLC38A7 SLC38A8 SLC38A9 SLC39A1 SLC39A10 SLC39A11 SLC39A12 SLC39A13 SLC39A14 SLC39A2 SLC39A3 SLC39A4 SLC39A5 SLC39A6 SLC39A7 SLC39A8 SLC39A9 SLC3A1 SLC3A2 SLC40A1 SLC41A1 SLC41A2 SLC41A3 SLC43A1 SLC43A2 SLC43A3 SLC44A1 SLC44A2 SLC44A3 SLC44A4 SLC44A5 SLC45A1 SLC45A2 SLC45A3 SLC45A4 SLC46A1 SLC46A2 SLC46A3 SLC47A1 SLC47A2 SLC48A1 SLC49A3 SLC49A4 SLC4A1 SLC4A10 SLC4A11 SLC4A2 SLC4A3 SLC4A4 SLC4A5 SLC4A7 SLC4A8 SLC4A9 SLC50A1 SLC51A SLC51B SLC52A1 SLC52A2 SLC52A3 SLC5A1 SLC5A10 SLC5A11 SLC5A12 SLC5A2 SLC5A3 SLC5A4 SLC5A5 SLC5A6 SLC5A7 SLC5A8 SLC5A9 SLC60A1 SLC60A2 SLC61A1 SLC67A1 SLC67A2 SLC68A1 SLC6A1 SLC6A11 SLC6A12 SLC6A13 SLC6A14 SLC6A15 SLC6A16 SLC6A17 SLC6A18 SLC6A19 SLC6A2 SLC6A20 SLC6A3 SLC6A4 SLC6A5 SLC6A6 SLC6A7 SLC6A8 SLC6A9 SLC71A1 SLC71A2 SLC75A1 SLC7A1 SLC7A10 SLC7A11 SLC7A13 SLC7A14 SLC7A2 SLC7A3 SLC7A4 SLC7A5 SLC7A6 SLC7A7 SLC7A8 SLC7A9 SLC8A1 SLC8A2 SLC8A3 SLC8B1 SLC9A1 SLC9A2 SLC9A3 SLC9A4 SLC9A5 SLC9A6 SLC9A7 SLC9A8 SLC9A9 SLC9B1 SLC9B2 SLC9C1 SLC9C2 SLCO1A2 SLCO1B1 SLCO1B3 SLCO1C1 SLCO2A1 SLCO2B1 SLCO3A1 SLCO4A1 SLCO4C1 SLCO5A1 SLCO6A1 SNRPA1 SNRPD1 SPNS1 SPNS2 SPNS3 SV2A SV2B SV2C SVOP SVOPL THOC2 TMEM165 TUSC3 UCP1 UCP2 UCP3 UNC93A UNC93B1 XPR1
